Paper: PMC11641208
Gene lists read by software from the paper's tables and supplementary files (Rummagene). Names were converted to human gene symbols, whatever the organism studied; row order is not kept.

Column: ijms-25-12944.nxml-Table_3-Gene_Name
Genes (9): CXXC1 NMD3 FSD1 GRIA3 DENND4C TECPR2 TMBIM6 TMEM18 NLRP13

Column: ijms-25-12944.nxml-Table_4-Gene_Name
Genes (7): TECPR2 NAB2 GRIA3 NLRP13 NMD3 UPRT TMBIM6
